Source: Rummagene, which extracts columns of genes from supplementary tables. Genes are given as human symbols even where the study used another organism, and not in the table's order.

Genes (21): ADIPOQ, ADRB3, B2M, CD68, COL1A2, EBF3, FBXO31, HOXC8, HOXC9, LPL, PCNA, PPARG, PPARGC1A, PRDM16, SLC2A4, TBX1, TMEM26, TNF, TNFRSF9, UCP1, ZIC1
Column: pone.0136571.s002.doc-0-Gene
Caption: and lower body areas (using the waist as the dividing line). As shown in **S2 Table**  mRNA and protein levels of adipogenesis and adipocyte function, mitochondrial function, inflammation, fibrosis, proliferation and brown-versus-white marker genes of subcutaneous adipose tissue from the upper body and lower body region of healthy controls (C) and non-buffalo lipomas (NBL).(DOC)  Click here for additional data file

Paper: PMC4549259
